Paper: PMC6399420
Gene lists read by software from the paper's tables and supplementary files (Rummagene). Names were converted to human gene symbols, whatever the organism studied; row order is not kept.

Column: fimmu-10-00312.nxml--Unnamed_0; Table_5.DOCX-0-EntrezGeneSymbol
Caption: a robust discriminatory capacity between fatigued from non-fatigued patients pSS patients using these proteins (**Table 3**)  Area under the ROC Curve for markers for fatigue in pSSSNAP25C4a_C4bIL36aC3aUCHL1ENO1EGFFTCD
Genes (12): GOT1, FTCD, C3, IL36A, MAP2K1, EGF, BMP6, GPD1, CLEC4M, ENO1, SNAP25, UCHL1

Column: fimmu-10-00312.nxml--Test_result_variable_s
Genes (6): FTCD, SNAP25, ENO1, C3, EGF, UCHL1

Column: Table_2.DOCX-0-Entrez_Gene_Symbol
Caption: (HCG). A complete list of all significantly up- and downregulated proteins is shown in **Supplementary Table 2**  Differentially expressed serum proteins between pSS patients and HC  Click here for additional data file
Genes (94): CST2, LYN, CYCS, NTF3, CTSV, SERPINA4, SERPINF2, HAVCR2, AGER, FCGR3B, EGFR, ADAMTS13, TPT1, CXCL10, CD163, GRB2, PDGFB, SPARC, TNFSF8, LY9, NSFL1C, CHGA, FCGR2B, BOC, ANGPT1, UFM1, EFEMP1, DUSP3, DKK4, IL10, LAG3, LEP, SERPINC1, CXCL11, SUMO3, COLEC12, MMP12, TNFRSF1B, CST6, PTPN6, FYN, THPO, NXPH1, PTPN11, FSTL1, IL18BP, SET, OMD, NOG, CA13, APOL1, NID2, GDF15, HCK, PEBP1, DKK1, PTN, CCL3, WIF1, PDGFA, TNFSF15, ISG15, IL1R2, CCL11, LUM, F2, AKR1A1, CCL18, FABP3, NID1, STAT1, XPNPEP1, PPIF, CDON, CCL19, CCL3L1, IL19, RGMA, CCL2, CDH1, SOD2, CXCL9, CA6, SLAMF6, CTSA, PDPK1, SPOCK2, NPPB, AHSG, CRK, B2M, PGD, RSPO4, KIT

Column: Table_4.DOCX-0-Entrez_Gene_Symbol
Caption: proteins between IFNpos and IFNneg pSS patients is shown in Supplementary Figure 1 and **Supplementary Table 4**  Differentially expressed serum proteins between IFNpos and IFNneg pSS patients  Click here for additional data file
Genes (37): TNFSF15, OAS1, CD163, PDXK, S100A4, CSNK2A1, CXCL11, DLL1, MST1, TKT, PA2G4, IGFBP4, CD48, EPHB2, SERPINA3, CCL19, HK2, TNFSF13B, MAPK3, ALPL, AFM, DSG2, TPI1, LAG3, TNFRSF1B, MICA, CD300C, B2M, LTF, LGALS3BP, CXCL10, TNFRSF17, GRN, ISG15, RTN4R, STC1, MDH1
